Paper: PMC6307404
Source: Rummagene, which extracts columns of genes from supplementary tables. Genes are given as human symbols even where the study used another organism, and not in the table's order.

Column: etm-17-01-0273.nxml--Genes
Caption: of SuperScript III reverse transcriptase (200 U/µl). The specific primers used are listed in **Table I**  Primers used in reverse transcription-quantitative polymerase chain reactionSPARCZO-1OccludinClaudinJAM1Cx37Cx40Cx43VE-cadherinCTNNA1CTNNB1CTNND1
Genes (7): CDH5, CTNNA1, CTNNB1, CTNND1, F11R, SPARC, TJP1
